Paper: PMC12307730
Source: Rummagene, which extracts columns of genes from supplementary tables. Genes are given as human symbols even where the study used another organism, and not in the table's order.

Column: 41467_2025_62309_MOESM1_ESM.pdf-0-Target
Genes (11): ADAR, BRCA1, BRCA2, CCNA2, CGAS, CHEK1, DHX58, G3BP1, GAPDH, IFIH1, IRF3

Column: 41467_2025_62309_MOESM1_ESM.pdf-2-Target
Genes (10): ADAR, BRCA1, BRCA2, CGAS, CTRL, DHX58, EIF2AK2, IFIH1, IFNAR1, PLK1

Column: 41467_2025_62309_MOESM4_ESM.xlsx-Fig_S8-Unnamed_1
Genes (38): ADAR, BST2, CASP1, CMPK2, CXCL10, DDX60, DHX58, EIF2AK2, EPSTI1, GBP4, HERC6, IFI35, IFIH1, IFIT2, IFIT3, IRF7, ISG15, ISG20, MX1, NMI, OASL, OGFR, PARP12, PARP14, PNPT1, PSME2, RSAD2, RTP4, SAMD9L, SP110, STAT2, TDRD7, TRAFD1, TRIM14, TRIM21, TRIM25, UBE2L6, USP18
